Paper: PMC10761808
Source: Rummagene, which extracts columns of genes from supplementary tables. Genes are given as human symbols even where the study used another organism, and not in the table's order.

Column: 41598_2023_Article_50700.nxml--Name
Caption: impact of the four SNPs on TF binding sites in the promoter of the SCD**1**  List of transcription factors that are affected by rs1054411 polymorphismC alleleNFATC3SOX18SPI1ETV5ETS1
Genes (5): ETS1, ETV5, NFATC3, SOX18, SPI1
